Paper: PMC7331704
Gene lists read by software from the paper's tables and supplementary files (Rummagene). Names were converted to human gene symbols, whatever the organism studied; row order is not kept.

Column: 41598_2020_Article_67643.nxml--Gene_symbol
Caption: a statistical significant association with the recurrence of free survival for five groups in HER**2**  A summarized list of results of Kaplan–Meier plot tool for 53 potential genes categorized based on their stages and literature screening referencesSMC4DownregulatedUpregulatedCCNB2FEN1NUSAP1KIF11
Genes (5): CCNB2 FEN1 KIF11 NUSAP1 SMC4

Column: 41598_2020_Article_67643.nxml--Rank
Genes (48): ABAT ABCG1 ACTA2 ADH1B ALDH7A1 ASPN BICC1 C1S CDKN1C CERS2 CHRDL1 CLDN5 COL1A2 COL6A2 CSN2 ELF5 FBLN1 FZD2 FZD7 GLRX5 GPC4 H2BC12 H2BC21 H2BC5 H2BC9 IRF7 LCP2 LIPE LMOD1 MFAP4 MFGE8 OAS1 OAS3 PEG3 PHLDA2 PLAGL1 PLIN1 PLPP3 POSTN PRLR SERPING1 SGCE SLC31A1 SLC67A1 SSPN TRIM2 UGCG ZFP36L1
